Paper: PMC12051783
Gene lists read by software from the paper's tables and supplementary files (Rummagene). Names were converted to human gene symbols, whatever the organism studied; row order is not kept.

Column: ANIE-64-e202422644-s001.pdf-2-Protein
Genes (10): EGFR, EPHA2, ITGA2, ITGAV, LCN2, PLAUR, SDCBP, SOD2, TACSTD2, TIMP1

Column: ANIE-64-e202422644-s001.pdf-3-Unnamed_0
Genes (13): ACOX1, ACSL5, ATP1B1, CD59, CTSH, FAHD1, KLK6, LSR, MSN, MVP, NAMPT, OAT, VAMP8

Column: ANIE-64-e202422644-s001.pdf-4-DDX1
Genes (14): ATP2A2, BTF3, DKC1, EPRS1, FABP5, H2BC13, MAT2B, PNP, POGLUT3, SLC12A2, SPINT2, ST14, TMUB1, UNC93B1

Column: ANIE-64-e202422644-s001.pdf-5-SYPL1
Genes (23): APP, ATP1B1, CALU, CD59, CLIC4, EGFR, EHD1, FTH1, H2AC14, H4C1, IRGQ, ITGA6, ITGAV, KLK6, MACROH2A1, MRPL37, NAMPT, NNMT, RBBP4, SPINT2, TACSTD2, TUBB2B, TXNRD1

Column: ANIE-64-e202422644-s001.pdf-6-Unnamed_0
Genes (18): ASPH, CD47, ECI1, ERP44, ESYT1, GLG1, H2BC13, HYOU1, ITGA3, LRRC59, MTREX, OGDH, P4HB, PDIA4, PDIA6, SF3B4, SLC3A2, VAPA

Column: ANIE-64-e202422644-s001.pdf-7-Unnamed_0
Genes (16): CALR, CANX, FKBP2, H2AC14, H4C1, HNRNPA1, HNRNPA2B1, HNRNPA3, HNRNPU, HSP90B1, HSPA5, IMMT, NONO, PGRMC1, RUFY1, SLC25A5

Column: ANIE-64-e202422644-s001.pdf-8-Protein
Genes (5): ARHGAP1, ARHGDIB, DNAJB1, NAPRT, PLAUR

Column: ANIE-64-e202422644-s001.pdf-9-LOXL4
Genes (46): ARHGDIA, ATP6AP1, CALU, CAP1, CAPN1, CLSTN1, CSTB, CYBA, CYP51A1, DARS1, DNAJC3, EEF1A2, EIF3B, EPS8L2, ESD, GGCT, GOLGB1, GOLIM4, GRSF1, GTF2I, H3-3A, HLA-C, HSPH1, IGFBP4, KLK6, KPNB1, NDUFA10, NDUFS1, OTUB1, PARK7, PDCD6, PDCD6IP, PRDX2, PSMA5, PSMC4, RPS28, RPS6, SERPINB1, SERPINB6, SKP1, SOD2, SORL1, TGM2, TRIM28, TRIM29, YWHAG

Column: ANIE-64-e202422644-s001.pdf-12-HIST1H2BL
Genes (59): AK2, APEX1, ARF4, BZW2, CHORDC1, CNBP, COA7, CPOX, CTSB, ECH1, ECHS1, EHD1, EIF4A2, EIF4A3, EML2, ETFA, FTH1, HDGF, HMGB1, HNRNPA2B1, HNRNPC, HNRNPH2, HNRNPM, HNRNPU, HNRNPUL2, HSPA9, HYOU1, IGFBP4, ILF2, ILF3, ITGB4, KLK6, LMNA, MBNL1, MDH2, MIX23, PABPC4, PABPN1, PDLIM5, PLAUR, PPT1, PRKDC, PRPF19, RALY, RBMX, SAFB2, SDCBP, SF3A1, SLC35B2, SNRNP200, SNRPE, SOD2, SPINT2, SQSTM1, SRM, TACSTD2, TPP1, TRIM25, TRIM28

Column: ANIE-64-e202422644-s001.pdf-13-KLK6
Genes (17): ATP5F1B, CAT, CNPY2, EHD1, GLUL, H3-3A, H4C1, HNRNPC, HNRNPUL2, IGFBP4, KLK6, LMNA, PSAP, SAFB, SDCBP, SPINT2, TMEM165

Column: ANIE-64-e202422644-s001.pdf-15-Unnamed_0
Genes (20): CD55, CD59, CFL1, CLIC1, CLTC, COPG1, CTSD, DDX39B, DSTN, EIF6, ERGIC1, FASN, FLNB, FUBP1, GNAI2, GNB1, GOT2, GPD2, HNRNPF, HNRNPL

Column: ANIE-64-e202422644-s001.pdf-16-Unnamed_0
Genes (18): HP, HSPA8, HSPA9, HSPD1, HSPH1, LGALS3, NPC2, PKM, PPP1CA, PRDX3, PRDX6, RACK1, RPL14, RPL23, RPL4, RPL5, RPLP0, RPS3A

Column: ANIE-64-e202422644-s001.pdf-17-Unnamed_0
Genes (14): RPS4X, SDHA, SHMT2, SOD1, STIP1, TGM2, TPI1, TUBA1B, TXNDC5, UBE2D3, VAT1, VCP, VDAC2, YWHAQ

Column: ANIE-64-e202422644-s001.pdf-20-Protein
Genes (12): APRT, BKGD, LTA4H, MIF, MTPN, MYO1B, NUDT5, PSMB6, PSMD2, SOD1, ST13, UBE2L3

Column: ANIE-64-e202422644-s001.pdf-21-RPS21
Genes (13): ALDH1A1, ARPC4, CNN2, CSTB, CUTA, GOT1, MDH1, MVP, NIT2, NQO1, PDCD6, TFG, TSPAN6

Column: ANIE-64-e202422644-s001.pdf-22-Unnamed_0
Genes (29): ACSL3, ALDOA, CMPK1, COX6B1, EPHA2, GLUD1, GOT2, GPI, GPRC5A, HNRNPH3, HTATSF1, LDHB, MACROH2A1, NME2, NUTF2, OAS3, OAT, PCNA, RPS26, SAR1B, SERPINB1, SERPINB6, SKP1, SLC35B2, TARS1, TKT, UGGT1, UQCRC1, YBX1

Column: ANIE-64-e202422644-s001.pdf-23-Unnamed_0
Genes (23): ACTG1, ACTN4, ADPGK, ALDOA, ANXA1, ANXA2, APMAP, BSG, CCT2, CD46, CD59, CSRP1, CTSB, DDX39B, DSTN, ECHS1, EEF1A1, EIF5A, EPCAM, EPRS1, FLNB, GALNT3, MIX23

Column: ANIE-64-e202422644-s001.pdf-26-Unnamed_0
Genes (55): ADPGK, ARL6IP5, ATL3, ATP5F1A, C1QBP, CALR, CALU, CANX, CHCHD3, CNPY3, CS, ECHS1, ENDOD1, EPHX1, ERO1A, ERP44, ESYT1, ETFA, ETFB, FKBP2, FKBP4, GANAB, GOT2, HSD17B10, HSPA5, HSPA9, HSPD1, HSPE1, IPO5, KLK6, KPNA2, LMAN1, LMNB1, LNPEP, MACROH2A1, MDH2, MT-CO2, P4HB, PDIA3, PHB2, PLOD3, PPIB, PRDX3, RCN1, RPS21, SERPINH1, SLC25A5, SLC3A2, SPINT2, SSBP1, STIM1, TFRC, TUFM, TXNDC5, UQCRC2

Column: ANIE-64-e202422644-s001.pdf-27-PDIA4
Genes (40): ABCE1, ACTR2, AIP, APLP2, ATP5F1B, BAG2, CEACAM1, CHORDC1, CPOX, CTSC, DDX21, DDX5, EPRS1, FAM3C, FTH1, H1-2, H2AC14, H2BC13, H4C1, HAT1, HMGCS1, HSP90B1, ITGB5, M6PR, MANF, MAT2B, MCM6, MIX23, NPM3, NUDC, PABPC4, PDIA6, RAB2A, RPN1, SLC35B2, SORL1, ST14, THUMPD1, TMPO, XPO1

Column: ANIE-64-e202422644-s001.pdf-28-Unnamed_0
Genes (17): ACTN4, ANXA1, ANXA2, APMAP, BSG, CAP1, CAPNS1, CAT, CD55, CD59, CFL1, CLIC1, CLTC, CNBP, COPG1, CTSD, DDX39B

Column: ANIE-64-e202422644-s001.pdf-29-Unnamed_0
Genes (18): CYRIB, DPYSL2, DSTN, ECHS1, EPCAM, ETFB, FUBP1, GDI2, GLUD1, GNAI2, GNB1, GOT2, GPD2, HNRNPF, HNRNPU, HSD17B4, HSPA1B, HSPA8

Column: ANIE-64-e202422644-s001.pdf-30-Unnamed_0
Genes (24): HSPA9, HSPH1, IPO7, ITGA6, ITGB5, LMAN1, LMAN2, LUC7L2, NONO, PKM, PPP1CA, PRDX1, PRDX3, RBBP7, RPL10A, RPL14, RPL23, RPLP0, RPS11, RPS12, RPS5, SDCBP, SDHA, SEC13

Column: ANIE-64-e202422644-s001.pdf-31-Unnamed_0
Genes (17): SLC25A5, SNRPD3, SOD1, SPINT2, STIM1, TAGLN2, TGM2, TMED5, TOMM40, TPI1, TUBA1C, TXNDC5, UQCRC1, VAT1, VCP, YWHAQ, YWHAZ

Column: ANIE-64-e202422644-s001.pdf-32-Protein
Genes (45): ACAA2, ADRM1, ANO1, BCAS1, CALR, CALU, CANX, CEACAM1, CNPY2, COA7, CTSC, CTSH, ERP29, FAM3C, FKBP9, FTH1, GLUL, GTF2I, HMGCS1, HNRNPUL2, HSD17B4, HSPA5, HYOU1, IGFBP4, KLK6, LOXL4, MACROH2A1, MANF, MYDGF, NECTIN2, NOMO2, NOSIP, OAS3, OAT, P4HB, PDIA6, PLSCR1, RCN1, SEPTIN8, SORL1, TBL1XR1, TM9SF4, TRMT112, UBE2L3, UNC93B1

Column: ANIE-64-e202422644-s001.pdf-33-PDIA4
Genes (6): ERO1A, ERP44, PDIA3, PPIB, STIM1, TXNDC5

Column: ANIE-64-e202422644-s001.pdf-34-Unnamed_0
Genes (23): ACTN4, ACTR2, ALDH1A1, ALDOA, ANXA1, ANXA2, APMAP, CAT, CCT2, CD55, CD59, CFL1, CLIC1, CSRP1, CTSD, DSTN, ECHS1, EEF1A1, EEF2, EIF5A, ETFB, GDI2, GOT2

Column: ANIE-64-e202422644-s001.pdf-35-GPD2
Genes (35): HNRNPA3, HNRNPK, HSP90AA1, HSP90AB1, HSPA1B, HSPA9, HSPH1, IPO7, LGALS3BP, NONO, PGK1, PKM, PRDX1, PSME1, RACK1, RANBP1, RPL14, RPL23, RPL30, RPL5, RPLP0, RPS12, RPS3A, RPS4X, RPS5, RRBP1, SDCBP, SOD1, STIP1, TGM2, TPI1, TUBA1C, UQCRC1, VDAC2, YWHAQ
